Paper: PMC11528200
Source: Rummagene, which extracts columns of genes from supplementary tables. Genes are given as human symbols even where the study used another organism, and not in the table's order.

Column: cd-24-0137_supplementary_table_2_suppst2.pdf-0-Target
Genes (8): CDH1, GAPDH, LGALS4, ROR2, S100A6, TFF1, VIM, ZEB1
